Source: Rummagene, which extracts columns of genes from supplementary tables. Genes are given as human symbols even where the study used another organism, and not in the table's order.

Genes (5): BDNF, GAPDH, GDNF, NGF, SIRT6
Column: main.nxml-Table_1-Gene

Paper: PMC11402067
